Paper: PMC7687904
Gene lists read by software from the paper's tables and supplementary files (Rummagene). Names were converted to human gene symbols, whatever the organism studied; row order is not kept.

Column: 41598_2020_75770_MOESM1_ESM.xlsx-SP2-Gene
Caption: Supplementary Information 1
Genes (219): NME1, GCDH, PPDPF, CAMLG, RDH5, CEP192, HBS1L, MPPE1, GTF2A1L, TRPV2, ANAPC13, TAF1B, DRAM2, ZNF155, QRSL1, LTBR, SFXN4, MAN2B2, CLHC1, ATP23, FAHD1, TTF2, ENGASE, THEM4, MRPL34, NMRK1, SPSB2, XRRA1, CRIPT, CCDC82, MRE11, LRRC23, DBF4B, GTF2H2, GSTM3, MRPL43, LDHC, METTL18, UROS, LIAT1, TIMM10, PPIL3, SMN2, BTN3A2, TRMO, ZNF124, EIF2B2, LIPT1, ULK4, TTC32, IP6K2, DDX11, RPS23, RHD, MAN2C1, EXOSC6, MRPL19, ITPA, AGA, SMIM12, TOMM7, LSG1, GEMIN7, RPS26, CGGBP1, KNOP1, SRR, GFM1, UFSP2, MSL1, BORCS7, TAF1C, ZNF559, ARHGEF19, LDAH, SVBP, GNG10, ELAC2, FLYWCH1, TRAPPC4, RPL12, MRPS10, ZNF519, SRD5A3, NUP85, DUS3L, PILRB, GPR35, NEMP1, NARS2, SIRAL2, ZNF77, KYAT3, COQ5, PYROXD1, SETD9, IFI27L2, WFDC3, ZNF669, RPS18, CDK11A, TSFM, LPIN1, BKGD, HSD17B12, AHI1, ATG10, ITGB3BP, KNSTRN, ATP5MC2, ATAD3B, DEMA1, HIBCH, GET1, RGS11, PAAF1, ICOSLG, RPA2, ACCS, CWF19L1, NQO2, GPR108, GRHPR, EIF2A, MOSPD2, TRIM4, PM20D1, FLCN, STYXL1, GLIPR1L2, MT1E, CPSF1, CD151, HAUS4, METTL27, MRPL23, GNMT, TAPBPL, ERAP2, OR7D2, PEX7, RPL9, CPNE1, NPIPA1, CHURC1, EFHB, VPS28, RRP15, GBP3, AMH, LARS2, DNAJC15, TIPIN, MASTL, ARL16, MAPDA, LRRC61, CIB2, ZNF749, RPL36AL, DRC8, ZNF502, AGAP9, ZNF266, MRPL21, SMIM19, ZNF589, TTC3, LIG3, ASNSD1, NLRP2, PAX8, FOXRED1, PEX6, SKIC2, NSUN2, NOL6, ALDH8A1, EEF1AKMT3, NT5C3B, CKAP2, RPL28, NCKIPSD, ZNF320, MGRN1, MCM4, THNSL2, ABHD12, RBM6, FTSJ3, PNMA8A, CCDC32, ORMDL1, TTC38, PPIE, CCZ1B, NMRAL1, ARSA, ST7L, NELFCD, NOMO3, WDR6, NSA2, CALHM6, SAR1A, XKR9, IFT38, SPATA20, MRPL54, METTL26, NPIPA5, GSTM5, NDUFS5, DSCC1, HYAL3, AMACR, AFG2B, EIF5A, SUMF1

Column: 41598_2020_75770_MOESM1_ESM.xlsx-SP2-ENSGID
Caption: Supplementary Information 1
Genes (220): DSCC1, CIB2, CCDC82, ATP5MC2, ERAP2, HIBCH, NT5C3B, KNOP1, THEM4, RPS18, TTC3, MRE11, XRRA1, TAF1B, DNAJC15, THNSL2, ST7L, GET1, TOMM7, IFI27L2, GTF2A1L, LPIN1, GNG10, PAX8, HSD17B12, IFT38, CWF19L1, ZNF155, CRIPT, DEMA1, PPIE, GTF2H2, ZNF559, KYAT3, CALHM6, ENGASE, BKGD, MOSPD2, MGRN1, RPL12, RPL28, CGGBP1, WDR6, TAPBPL, WFDC3, MRPL43, CLHC1, PYROXD1, RPS23, CAMLG, CDK11A, ZNF502, PEX6, TAF1C, ITGB3BP, ARHGEF19, LDAH, GBP3, SKIC2, NUP85, FLCN, SAR1A, SRR, GPR35, IP6K2, RHD, MAN2B2, EFHB, DRAM2, ZNF519, MRPL34, ZNF124, MRPL54, GNMT, NCKIPSD, LRRC61, MPPE1, ZNF669, ELAC2, ATG10, PNMA8A, GRHPR, LTBR, HYAL3, LIPT1, NDUFS5, NPIPB2, RBM6, ALDH8A1, PEX7, LDHC, TRAPPC4, NELFCD, LIG3, TIMM10, SRD5A3, EIF5A, TTC38, GEMIN7, TRIM4, OR7D2, METTL26, ZNF266, TRMO, ORMDL1, GPR108, XKR9, METTL27, RPS26, QRSL1, ULK4, ICOSLG, BORCS7, TSFM, GLIPR1L2, NPIPA1, GSTM3, SMIM19, HBS1L, NPIPA5, ARSA, AGA, AGAP9, SMN2, SPATA20, UFSP2, PPIL3, AHI1, HAUS4, EXOSC6, ARL16, ASNSD1, STYXL1, DDX11, PPDPF, AMACR, NEMP1, SPSB2, DRC8, METTL18, MAN2C1, RRP15, RPL9, AMH, NSA2, RGS11, PAAF1, ABHD12, CHURC1, SUMF1, NMRAL1, UROS, LARS2, CEP192, TIPIN, LRRC23, MCM4, CCDC32, MRPL21, NME1, NLRP2, RDH5, MT1E, ITPA, SETD9, MSL1, NARS2, MRPS10, ZNF589, ATAD3B, TTC32, EIF2B2, VPS28, NMRK1, KNSTRN, FLYWCH1, GFM1, PM20D1, MRPL19, NOMO3, ANAPC13, DUS3L, LSG1, EIF2A, RPL36AL, NSUN2, NOL6, CPSF1, SFXN4, EEF1AKMT3, GSTM5, FAHD1, CPNE1, FOXRED1, AFG2B, NQO2, ATP23, SIRAL2, RPA2, TTF2, ZNF749, COQ5, BTN3A2, SVBP, LIAT1, CD151, CKAP2, PILRB, SMIM12, MAPDA, ZNF320, MASTL, CCZ1B, TRPV2, ZNF77, DBF4B, ACCS, FTSJ3, MRPL23, GCDH
